Paper: PMC12643498
Gene lists read by software from the paper's tables and supplementary files (Rummagene). Names were converted to human gene symbols, whatever the organism studied; row order is not kept.

Column: jciinsight-10-187448-s024.xlsx-Figure_S2F-SYMBOL
Genes (7): FKBP1A MAPKAP1 AKT1S1 TTI1 MLST8 DEPTOR TELO2

Column: jciinsight-10-187448-s024.xlsx-Figure_S7G-Ensembl
Genes (106): RRAGD TNFAIP3 MT3 RPLP1 TAFAZZIN MFF CENPM PLA2G4A MCTP1 PLA2G6 SLC25A27 DHODH ANXA6 AUTS2 PABPC1L SLC37A4 HSD17B8 RING1 HAP1 CGAS RTL10 ETS1 PADI2 FBXL4 SLC27A2 BAHCC1 PCLAF PTGS1 SFXN2 OVOL2 PPOX RUNX2 ACSS1 GDPGP1 INSR CYFIP2 GSTM2 ADA MMP9 TGM2 SORBS1 HDAC7 TXNIP BIK MST1 SLC25A45 NFATC4 EIF1AY IGFBP3 UTY VIM NRGN CENPV CBX2 CCS HYKK BMF FOS PAX2 MAOA CST3 MSTO1 RPS12 TXNRD2 NPY1R KDM1A IGFBP5 BCS1L GCAT TOX2 MRPL24 THEM4 CROT RPS4Y1 AADAT SNAI2 ERG CA3 DDX3Y PIF1 MECP2 OIP5 HIRA GJA1 KLF2 VNN1 TRMU TSPYL5 VEGFA HSD3B1 DCN PRR5 CHDH CDC45 CCL5 CENPW MPV17L PDE2A IL9R NAXE AK9 NELFE HMGB3 ASF1A KRT17 MRPL44

Column: jciinsight-10-187448-s024.xlsx-Figure_S7G-gene_name
Genes (106): RRAGD MPV17L PDE2A NELFE CBX2 ANXA6 NPY1R NRGN KDM1A MECP2 CENPV GCAT BMF SFXN2 RPLP1 MRPL44 TRMU AK9 SLC25A45 RPS4Y1 NFATC4 RUNX2 MT3 HYKK HSD17B8 AADAT ACSS1 TXNRD2 ERG CGAS TGM2 FOS CHDH PRR5 FBXL4 DDX3Y MRPL24 PLA2G6 PLA2G4A SORBS1 PABPC1L PCLAF SLC27A2 CENPW SLC25A27 RING1 CROT GDPGP1 GJA1 RPS12 THEM4 BAHCC1 OVOL2 AUTS2 MSTO1 NAXE HAP1 SLC37A4 CCS RTL10 MFF IL9R HMGB3 IGFBP5 MMP9 EIF1AY INSR VIM CST3 DCN OIP5 MST1 SNAI2 CYFIP2 ETS1 VEGFA MCTP1 KRT17 CDC45 IGFBP3 HIRA ADA TSPYL5 PTGS1 TOX2 PADI2 PPOX TXNIP GSTM2 VNN1 ASF1A HSD3B1 BIK UTY KLF2 CENPM BCS1L DHODH TNFAIP3 PIF1 CA3 PAX2 MAOA CCL5 HDAC7 NOX5
